Gene lists read by software from the paper's tables and supplementary files (Rummagene). Names were converted to human gene symbols, whatever the organism studied; row order is not kept.

Genes (197): MTARC2, H2AC7, RAMP1, TIMP3, MEGF9, ANKRD33B, TENT5A, ARID5A, SLC10A4, DDX60L, PPT1, ZP3, FOS, H4C8, CEMIP2, CREB3L3, SYNE1, PAPSS2, FADS2, MOSPD1, RILP, VCX3A, TNFSF9, MYL9, CDKN2AIP, OTOA, CYP26B1, SLC10A3, CGNL1, ERBB4, MATN2, NKX3-1, RFTN1, DHRS4, MTHFS, DNMT3B, LYG1, KLF6, CD68, LIFR, DUSP10, GK, H2BC21, PARP6, NLGN4X, VCX2, H2BC9, PLOD2, LRRC8C, PPFIBP1, PLTP, SMCO4, QNG1, TP53I3, CDC42EP3, TENT5B, PI3, ARHGAP42, FNIP2, WWC2, CXCL2, TMEM38A, SYNE2, SERPINB6, POU5F1B, RIOK3, POU5F1, H2AC19, H2BC11, NPPB, H2BC12, RAB32, GULP1, GCH1, CPT1C, MARCKS, NIBAN1, HEG1, H2BC13, TMEM45B, BMP2, EMP2, PALM2AKAP2, CPVL, TLE1, CASP5, MT-ND6, LHFPL6, RHOBTB1, MSX2, CTSO, TPST1, SOWAHC, FADS1, PTGER4, PROM1, HSD17B2, DHRS2, CRIM1, EDN1, GUCY1A1, ADAMTS1, LPIN1, RND3, SOCS1, PABIR3, PIM1, AXL, CASP1, PLAT, MAP9, ADM, RAB31, RAPGEF2, MBNL2, STAT4, SERPINB1, PXDC1, MICAL2, RETREG1, QPRT, MYD88, APOL1, KRTDAP, RGS2, CD55, SIRT1, MGST1, ALDH6A1, BCL2A1, PLBD1, CXCL3, H2AC6, MPDZ, NRG1, KLF4, TUFT1, RHOD, C1S, H1-0, CHKA, DUSP14, SHFL, NOCT, GUCY1B1, ALOX5AP, TMEM171, VCX, HELZ, H3C4, SLC25A25, TUBB6, BNIP3, CASP4, CASP9, MAP1LC3B, CARD16, BAAT, ICAM2, PXMP4, PDGFC, PGM1, CHIC2, PDLIM2, MT-ND1, CPA4, PBX3, FBXO8, GAL, PTTG1IP, PDZD8, APH1B, CYRIA, GATA6, H2AC8, PPP1R15A, RAPH1, DUSP1, SIPA1L2, HYAL1, ZNF22, LBH, RGS17, CD2AP, IL6, ZDHHC7, RGS5, NCOA7, CRIP1, FBN1, MITF, EHD2, MAFF, DDIT4L, TSPAN8, ARL14, TRIQK
Column: pone.0043649.s007.docx-0-Unnamed_1
Caption: criteria, 378 unique significantly modulated transcripts (163 upregulated and 215 downregulated) (Table S3 and **S4**)  Genes down-regulated in OVCAR-3 and OV-90 cells overexpressing CD157 vs the corresponding control cells. (DOCX)  Click here for additional data file

Genes (153): COBLL1, NUDT4, SSBP2, IGFBP2, B3GALT1, FZD7, HOXB5, EFNB1, ISM1, BTBD16, RO60, TNFRSF25, FUT8, TMEM192, RFC3, FRAS1, CCDC34, RSKR, COL4A2, STOX1, HS6ST2, ITGAV, GLT8D2, CTPS2, CXorf38, SHISA2, PSAT1, TCN2, EPCAM, UGT2B10, CSRP2, ERMP1, CTTNBP2, STEAP1, DLX1, LAD1, FZD4, ETS2, AIF1L, CRLF1, FKBP5, SMOX, LAG3, PECR, HOXA10, NR2F2, HOOK1, E2F5, FGF9, MFGE8, RAB11FIP5, CNTNAP3, GAS6, C2orf15, SLX4IP, STYK1, ICA1, ELMO3, HOXB9, SEMA6A, S100A4, SORBS1, PDZD2, TMEM169, BMP7, BRI3BP, FOXO1, ATP8A2, IDH2, UGT2B7, PRAG1, SFRP1, NR2F1, BST1, TMEM117, MPZL2, MYLK, RNF130, TMSB4X, TACC2, COL4A1, CPE, PARPBP, MNX1, TMEM121, ERICH5, ZNF33A, PLCXD1, SGPP2, HS6ST1, HOXB8, UGT2B11, EPS8L1, NPL, ONECUT2, PITPNC1, CXXC5, GYG2, TPM1, HMGN5, ARHGEF3, SLC37A1, ERLN, EFNA4, KCNK5, MYCN, MAP2K6, VGLL4, ZDHHC1, TOM1L1, MANEA, WNT10A, TPD52L1, LCP1, VCAN, RAB3B, ITGB4, HOXB3, ABHD17C, MEGF6, LAMC2, VAV3, PDE7A, TSHZ1, GLCCI1, ADAM15, NECTIN1, ADGRL2, TCTN1, CROT, ASB9, SCNN1A, DGLUCY, ZIC5, WNT6, PDE3B, FOLR1, RTN4IP1, ZNF350, MANEAL, MTMR6, GNG11, FAM149A, IER5L, PODXL, DDIT4, SH3BGRL, PLXNA4, PTGR3, WLS, ZNF347, TFPI2, SIX1
Column: pone.0043649.s006.docx-0-Unnamed_1
Caption: to our selection criteria, 378 unique significantly modulated transcripts (163 upregulated and 215 downregulated) (**Table S3**)  Genes up-regulated in OVCAR-3 and OV-90 cells overexpressing CD157 vs the corresponding mock cells. (DOCX)  Click here for additional data file

Genes (17): MAP9, HS6ST2, TPD52L1, IGFBP2, TBP, ADM, E2F5, CTTNBP2, SYNE1, SNAI1, EPCAM, BMP7, NR2F1, VCAN, ZEB1, TWIST1, LAD1
Column: pone.0043649.s005.doc-0-Oligo_name
Caption: for 15 seconds and 60°C for 1 minute. The primers used are listed in **Table S2**  Primers used for qRT-PCR. (DOC)  Click here for additional data file

Paper: PMC3423388
